Source: Rummagene, which extracts columns of genes from supplementary tables. Genes are given as human symbols even where the study used another organism, and not in the table's order.

Genes (11): APP ARHGEF6 BCL2 CALB1 HSP90B1 IRF2 SERPINF1 TAB3 TCF12 TNFRSF11B TRAF3
Column: pey535.nxml--Gene_symbol

Paper: PMC6414032
